Paper: PMC6750579
Gene lists read by software from the paper's tables and supplementary files (Rummagene). Names were converted to human gene symbols, whatever the organism studied; row order is not kept.

Column: pone.0221811.s003.docx-0-Gene_symbol
Caption: **S2 Table**  Primers for qRT-PCR.(DOCX)  Click here for additional data file
Genes (11): KIF26B PRF1 B2M FGFBP2 IL12RB2 KIR3DL1 KIR2DS4 GZMB NKG7 GATA6 FBN2
